Source: Rummagene, which extracts columns of genes from supplementary tables. Genes are given as human symbols even where the study used another organism, and not in the table's order.

Genes (12): ACSBG1 ACTA2 COL1A1 COL3A1 CTRB2 CYP1B1 EGR3 ESM1 SNTG1 TNFSF15 TTC36 TUBA8
Column: ADVS-11-2304408-s002.xlsx-Figure_6-Unnamed_1
Caption: Supporting Information  Click here for additional data file

Paper: PMC10787101
